Paper: PMC12051246
Source: Rummagene, which extracts columns of genes from supplementary tables. Genes are given as human symbols even where the study used another organism, and not in the table's order.

Column: MMI-123-420.nxml-TABLE_1-Unnamed_0
Genes (8): ARHGAP40 ARHGAP18 ARHGAP24 ARHGAP4 ARHGAP8 ARHGAP26 ARHGAP29 ARHGAP22

Column: MMI-123-420-s002.xlsx-Table_S7-Table_S7_Expression_of_RhoA_GEF_GAP_and_GDI_in_HCT116miR_vs_HCT116NTC_HeLamiR_vs_HeLaNTC_and_Shigella-infected_HCT116_vs_non-infected; MMI-123-420-s002.xlsx-Table_S7-Unnamed_1
Genes (89): ARHGAP10 DEF6 ARHGEF5 ARHGAP32 ARHGAP1 ARHGEF2 VAV1 NET1 ARHGAP8 ARHGDIB STARD8 ARHGAP45 PIK3R2 MYO9A ARHGAP19 RASGRF2 ARHGAP20 ARHGAP4 ARHGAP23 ARHGAP24 ARHGAP26 ARHGEF28 ARHGEF25 MCF2L ARHGEF12 ARHGEF18 ARHGEF15 ARHGAP5 ARHGEF10 ARAP1 VAV2 ARHGAP31 TIAM1 ABR BCR TAGAP ARHGEF11 ARHGAP42 ARHGAP18 FARP1 MYO9B PREX1 DEPDC1B RACGAP1 PLEKHG6 VAV3 ARHGAP11B STARD13 DLC1 OPHN1 ARHGEF7 OBSCN ARHGAP21 ARHGAP11A FAM13A ARHGAP28 ARHGEF17 ARAP3 ARHGEF40 TRIO NGEF ARHGDIA ARHGAP35 ARHGAP40 ARHGAP9 SRGAP1 GMIP PIK3R1 DOCK2 RHOA ARHGAP39 ARAP2 ECT2 KALRN PLEKHG3 ARHGEF3 MCF2 ARHGEF4 ARHGAP44 ARHGAP29 PLEKHG5 ARHGEF1 ARHGEF10L ARHGAP30 ARHGAP22 PLEKHG4 ARHGEF19 ARHGAP6 AKAP13
